Paper: PMC13672626
Source: Rummagene, which extracts columns of genes from supplementary tables. Genes are given as human symbols even where the study used another organism, and not in the table's order.

Column: Table_1.docx-0-Name
Genes (5): GLUL, IFNGR1, SQSTM1, GAPDH, MLKL
